Gene lists read by software from the paper's tables and supplementary files (Rummagene). Names were converted to human gene symbols, whatever the organism studied; row order is not kept.

Genes (2207): A2M, A4GALT, AAR2, AASS, ABCB10, ABCC9, ABHD2, ABHD4, ABI3BP, ABL1, ABRAXAS1, ACADL, ACAN, ACBD3, ACKR3, ACTA2, ACTB, ACTG1, ACTN1, ACTN4, ACTR10, ACTR2, ACTR3, ACVR1, ADAMTS1, ADAMTS10, ADAMTS15, ADAMTSL3, ADARB1, ADCY5, ADCY9, ADD1, ADGRE5, ADGRL3, ADH5, ADHFE1, ADI1, ADIRF, ADPRM, ADRA1B, ADRA2C, AEBP1, AEBP2, AFAP1, AFF1, AFF4, AFG2A, AGPS, AHCTF1, AHDC1, AHNAK, AIDA, AIMP1, AIP, AK4, AKAP1, AKAP12, AKAP6, AKT1, AKT3, AKTIP, ALCAM, ALDH1B1, ALKAL2, ALKBH8, ALMS1, ALX1, AMIGO2, AMOTL2, ANAPC10, ANAPC16, ANGPT1, ANGPT2, ANGPT4, ANGPTL1, ANGPTL5, ANKAR, ANKDD1A, ANKH, ANKRD12, ANKRD37, ANKRD50, ANKRD6, ANO1, ANO10, ANO6, ANP32B, ANTXR1, ANXA11, ANXA4, ANXA5, ANXA6, ANXA7, AOC3, AOPEP, AP3B1, AP3S1, AP4E1, APBB2, API5, APLP2, APPL1, ARB2A, ARCN1, ARF1, ARF4, ARFGAP3, ARFIP1, ARHGAP1, ARHGAP10, ARHGAP17, ARHGAP5, ARHGEF10L, ARHGEF17, ARHGEF2, ARHGEF25, ARHGEF39, ARHGEF7, ARID1B, ARID4A, ARID4B, ARID5A, ARID5B, ARIH1, ARL1, ARL13B, ARL17B, ARL5A, ARL6IP4, ARL6IP5, ARLN, ARMC1, ARMC10, ARNT, ARPC4, ARRDC2, ARSJ, ARSK, ART4, ARTN, ASAP2, ASCC1, ASH1L, ASPN, ATF2, ATF4, ATF6, ATF7, ATG12, ATG14, ATG5, ATL3, ATOH8, ATOSB, ATP10A, ATP10D, ATP13A3, ATP8B1, ATP8B2, ATP9B, ATXN1, ATXN1L, AVEN, AVPI1, AVPR1A, AXL, B3GALNT2, B3GLCT, B3GNT9, BACE2, BAG2, BANF1, BARD1, BAZ1B, BBS7, BBX, BCAM, BCAP29, BCAR1, BCAS3, BCKDHB, BCL2L1, BCL2L2, BCL7B, BCL7C, BCL9L, BDNF, BDP1, BECN1, BET1L, BFAR, BFSP1, BHLHE40, BICRAL, BLOC1S5, BLTP1, BLTP3B, BLVRA, BLZF1, BMI1, BMP1, BMP6, BMPR1A, BMPR2, BNIP2, BNIP3L, BPNT2, BRD4, BRD7, BRK1, BRMS1L, BTBD7, BTF3, BTG2, BTN2A1, C11orf24, C11orf58, C11orf96, C12orf57, C12orf75, C1D, C1QTNF1, C1QTNF2, C1QTNF5, C1QTNF7, C1QTNF8, C1R, C1S, C1orf198, C1orf54, C3orf70, C5orf24, C6orf89, C7, C8orf88, C9orf85, CAB39, CAB39L, CABIN1, CACNA1C, CACNA1H, CALCOCO1, CALCOCO2, CALD1, CALHM2, CALHM5, CALU, CAMK2G, CAMLG, CANX, CAP1, CAPN2, CAPN7, CAPZA2, CAPZB, CARMIL1, CASC3, CASQ2, CAST, CAV1, CAV2, CAVIN1, CAVIN3, CBL, CBX6, CBX7, CC2D2A, CC2D2B, CCDC102A, CCDC107, CCDC190, CCDC3, CCDC50, CCDC6, CCDC71L, CCDC8, CCDC81, CCDC9, CCN1, CCN2, CCN3, CCN5, CCNB1IP1, CCNDBP1, CCNG2, CCNI, CCNYL1, CCPG1, CCSER2, CCT8, CCZ1B, CD151, CD164, CD276, CD302, CD58, CD63, CD9, CDC14B, CDC27, CDC42BPA, CDC42EP1, CDC50A, CDC5L, CDC73, CDH13, CDH6, CDK14, CDK2AP2, CDK5RAP2, CDKAL1, CDKN1A, CDKN1B, CDKN2C, CDR2, CDS2, CDYL, CEBPB, CEBPD, CEP104, CEP120, CEP63, CFAP97, CFH, CFL2, CGGBP1, CHD1, CHD1L, CHD4, CHLSN, CHML, CHMP1B, CHMP2B, CHMP3, CHMP4A, CHMP4B, CHRAC1, CHST3, CHSY1, CHSY3, CHURC1, CILK1, CIZ1, CLEC5A, CLIC1, CLIC4, CLIP1, CLK1, CLN5, CLU, CMKLR1, CMPK1, CMSS1, CNBP, CNIH1, CNIH4, CNKSR3, CNN1, CNNM2, CNOT12, CNOT2, CNOT8, CNR1, CNST, CNTLN, CNTN4, COBLL1, COL13A1, COL14A1, COL15A1, COL16A1, COL18A1, COL21A1, COL3A1, COL4A1, COL4A2, COL6A2, COL8A1, COL8A2, COMMD1, COMMD6, COMP, COPS2, COPZ2, COQ10B, CORO1B, CORO1C, COX11, COX20, COXFA4L2, CPE, CPEB2, CPED1, CPNE1, CPNE3, CPQ, CPSF7, CPXM2, CRBN, CREB1, CREB3, CREB3L2, CREBBP, CREBRF, CREG1, CRIM1, CRIP1, CRIP2, CRISPLD1, CRK, CRLF1, CRTAC1, CRTAP, CRTC3, CRYZL1, CSDC2, CSDE1, CSGALNACT2, CSPG4, CSRNP1, CSRP1, CSRP2, CTBP2, CTBS, CTCF, CTDSP1, CTDSP2, CTDSPL, CTF1, CTIF, CTNNA1, CTNNB1, CTNNBL1, CTPS1, CTSO, CTTN, CUL1, CWC22, CWF19L2, CX3CL1, CYB5R3, CYBRD1, CYLD, CYP20A1, CYP2U1, CYP4X1, CYS1, CYTH3, CYTL1, CZIB, DACT1, DACT3, DAG1, DAP, DAPK3, DAZAP2, DCAF10, DCAF5, DCLRE1B, DCP1B, DCTN6, DCUN1D3, DCUN1D4, DDAH2, DDIT4, DDR2, DDX1, DDX18, DDX19A, DDX24, DDX42, DDX50, DDX59, DDX6, DEDD, DEK, DENND2B, DENND3, DENND6A, DEPP1, DESI2, DGKH, DHX29, DHX35, DHX40, DIDO1, DIMT1, DIO3, DIP2C, DIPK2A, DIXDC1, DLGAP4, DMP1, DMPK, DMWD, DMXL1, DNAJB14, DNAJB4, DNAJB5, DNAJB6, DNAJC10, DNAJC13, DNAJC21, DNAJC3, DNAJC8, DNASE2, DOCK1, DOCK10, DOCK7, DORIP1, DPF2, DPH6, DPY19L2, DPYD, DPYSL3, DSPP, DST, DSTN, DTNBP1, DUSP1, DUSP19, DUSP3, DUSP8, DUXA, DVL3, DYM, DYNC1I2, DYNLT1, DYRK1A, DYRK2, DZIP1L, E2F3, EAPP, EBF1, ECD, ECE1, ECM2, ECRG4, EDIL3, EDNRA, EEA1, EEF1A1, EEF1AKMT3, EFCAB14, EFEMP1, EFEMP2, EFHD1, EFL1, EFR3A, EHBP1L1, EHD2, EID1, EIF2A, EIF2B1, EIF2B2, EIF2D, EIF2S1, EIF2S3B, EIF3C, EIF3CL, EIF3D, EIF3E, EIF3F, EIF3G, EIF3H, EIF3L, EIF4ENIF1, EIF4G2, EIF4H, EIF5A2, ELF2, ELL2, ELN, EMC10, EMILIN1, EMSY, EMX2, ENAH, ENDOD1, ENPP4, ENTPD1, ENY2, EOGT, EP300, EPAS1, EPC2, EPDR1, EPHA3, EPS8, ERC1, ERCC6L2, ERF, ERG, ERGIC2, ERLEC1, ERLIN2, ERP44, ERRFI1, ESAM, ESCO1, ESD, ESYT1, ESYT2, ETF1, ETNK2, ETV6, EVC, EVC2, EXOC5, EXT1, EXT2, F2R, FADS3, FAF1, FAM114A2, FAM117A, FAM120AOS, FAM13B, FAM161B, FAM168B, FAM177A1, FAM180A, FAM185A, FAM204A, FAM20B, FAM20C, FAM228B, FAM32A, FAM89B, FAM8A1, FANCE, FARP1, FAT1, FAT3, FAT4, FAU, FBLIM1, FBLN1, FBLN5, FBLN7, FBXL12, FBXL17, FBXL2, FBXL22, FBXL3, FBXL5, FBXL7, FBXO16, FBXO17, FBXO32, FBXO38, FBXO42, FBXO8, FBXW5, FCF1, FCHO2, FCHSD2, FEM1B, FER, FERMT2, FGF14, FGFR1, FHIP2A, FHL5, FIBIN, FIG4, FIGN, FILIP1, FILIP1L, FKBP7, FKRP, FMO4, FMOD, FNDC3A, FNDC3B, FNIP2, FOSL2, FOXC1, FOXC2, FOXD2, FOXJ2, FOXK1, FOXL1, FOXN3, FOXO3, FOXP1, FOXP4, FOXS1, FREM1, FRG1, FRK, FRMD4A, FRY, FRYL, FRZB, FST, FSTL1, FSTL3, FTO, FUBP3, FXYD1, FYCO1, FYTTD1, FZD1, FZD3, FZD8, GAB1, GAB2, GABARAP, GABRR1, GADD45A, GADD45B, GADD45G, GALNT15, GANC, GARNL3, GARRE1, GAS6, GASK1A, GATA6, GBE1, GBP2, GCNT4, GDF7, GEM, GFOD1, GGT5, GID4, GINM1, GJA4, GLDN, GLG1, GLI2, GLIPR1, GLIS2, GLS, GLT8D2, GMCL1, GMDS, GMPR2, GNA12, GNAI2, GNAI3, GNAQ, GNB4, GNG12, GNG8, GOLGA5, GOLGA8N, GOLGA8R, GOLGB1, GOLPH3, GORASP2, GOSR1, GPC6, GPD1L, GPN3, GPR176, GPR20, GPR21, GPR63, GPRC5C, GRK5, GSN, GTF2A1, GTF2B, GTPBP8, GUCY1A1, GUCY1B1, GULP1, GYPE, GZF1, H2AJ, H3-3B, HAAO, HABP4, HACD1, HACD4, HAPLN3, HAPSTR1, HAT1, HBP1, HCFC1R1, HCFC2, HDAC2, HDAC5, HDAC9, HEATR5A, HECA, HECTD2, HERPUD2, HES4, HEXIM1, HEY2, HEYL, HGF, HIF3A, HIKESHI, HIP1, HIPK1, HIPK3, HIVEP1, HIVEP2, HMCN1, HMCN2, HMG20B, HMGB1, HMGN2, HMGN4, HNMT, HNRNPA0, HNRNPLL, HNRNPUL1, HOXA10, HOXA11, HOXA7, HOXA9, HOXC10, HOXC11, HOXC12, HOXC4, HOXC5, HOXC6, HOXC9, HP1BP3, HPF1, HPSE2, HRCT1, HRH1, HS1BP3, HS6ST3, HSPB1, HSPB2, HSPG2, HTR1B, HTR2A, HTRA1, HYI, IAH1, IARS2, ICE1, ICMT, ID2, ID3, ID4, IER5L, IFITM3, IFRD1, IFT52, IFT54, IFT81, IGF1R, IGFBP2, IGFBP3, IGFBP5, IGFBP6, IGFBP7, IGFBPL1, IGHMBP2, IGSF9B, IK, IL17B, ILK, IMMP2L, IMPACT, INAFM1, INF2, ING1, INHBA, INPP4B, INPP5A, INPP5B, INSIG2, INSL4, INTS12, IPO7, IPO8, IQGAP1, IRAG1, IRF2, IRF2BP2, IRF2BPL, ISCU, ISLR, ISM1, ITCH, ITGA1, ITGA10, ITGA11, ITGA3, ITGA5, ITGA7, ITGA8, ITGA9, ITGAV, ITGB1, ITGB3, ITGB5, ITGBL1, ITIH3, ITIH5, ITPR1, ITPRIP, ITPRIPL2, IZUMO1R, JADE1, JAG1, JAK1, JAK2, JAM3, JAZF1, JMJD8, JMY, JOSD1, JPH2, JRKL, JUNB, JUND, KALRN, KANK1, KANK2, KANSL1L, KAT5, KAT6B, KAT7, KATNA1, KATNAL1, KAZALD1, KBTBD13, KCNA5, KCNAB1, KCNE4, KCNK15, KCNMA1, KCNMB1, KCNQ4, KCNT2, KCTD10, KCTD15, KCTD18, KCTD20, KCTD21, KCTD9, KDM3A, KDM3B, KDSR, KHDRBS1, KIAA1328, KIAA1671, KIAA2013, KIDINS220, KIF13A, KIF5B, KIFBP, KIRREL1, KLF11, KLF12, KLF15, KLF2, KLF7, KLF9, KLHL20, KLHL21, KLHL26, KLHL36, KLHL42, KMT2A, KMT2E, KMT5A, KPNA6, KTN1, KXD1, L3HYPDH, LAMA5, LAMB2, LAMC1, LAMP1, LAPTM4A, LARP7, LAT, LATS1, LATS2, LBH, LBR, LCA5, LCLAT1, LDAF1, LDHA, LDLRAD2, LDLRAD4, LENG1, LEPROT, LGR6, LHFPL2, LHFPL6, LIMCH1, LIMD1, LIMS1, LIMS2, LIMS3, LIN52, LMCD1, LMNA, LMOD1, LNPEP, LNPK, LOXL1, LPP, LRCH1, LRIG1, LRIG3, LRP1, LRP10, LRP5, LRRC17, LRRC32, LRRC8A, LRRFIP1, LSM1, LSM14A, LTBP1, LTBP2, LTBP3, LTBP4, LTN1, LUC7L2, LURAP1, LURAP1L, LYRM1, LYSMD3, LZTS2, MACF1, MAF1, MAFF, MAFK, MAGI2, MAMDC2, MAML2, MAML3, MAN1A1, MAN1A2, MAN2A1, MAN2B2, MANBAL, MANEA, MAP1B, MAP3K2, MAP3K20, MAP3K3, MAP3K7CL, MAP4K3, MAPK1IP1L, MAPK7, MAPRE1, MAPRE2, MARCHF7, MARF1, MARK1, MARVELD1, MBNL1, MBNL2, MBTPS1, MCAM, MCMBP, MCPH1, MCRIP1, MED10, MED13L, MED15, MED21, MED22, MED27, MED30, MED4, MEDAG, MEF2A, MEF2D, MEGF6, MEOX2, MERTK, METAP1, METAP2, METTL16, METTL24, METTL25, METTL5, MFAP2, MFAP4, MFGE8, MFHAS1, MGP, MIA3, MIB1, MICA, MICAL1, MIER1, MIF4GD, MIGA1, MINDY3, MINDY4, MIPOL1, MKLN1, MKX, MLLT10, MMADHC, MMP14, MMP16, MMUT, MN1, MNAT1, MNT, MOB2, MOB4, MOCS1, MON2, MORC2, MORC3, MORF4L1, MPDZ, MPG, MPHOSPH8, MPP7, MPRIP, MR1, MRAP2, MRFAP1, MRGPRD, MRGPRF, MRPL10, MRPL49, MRPS6, MRTFA, MSC, MSRB3, MSX2, MT1X, MTAP, MTDH, MTFMT, MTFR1, MTHFD1L, MTHFD2, MTMR11, MTMR2, MTMR6, MTR, MTREX, MUS81, MUSTN1, MXI1, MXRA7, MYADM, MYBL1, MYCBP2, MYEF2, MYH10, MYH11, MYH9, MYL12B, MYL6, MYL9, MYLIP, MYLK, MYO1C, MYO1D, MYO1E, MYO3A, MYO3B, MYO9A, MYO9B, MYOC, MYOCD, MYOF, MYRFL, N4BP2L2, NAALADL2, NAB1, NAB2, NADK2, NAF1, NAGLU, NALCN, NAV2, NBEAL1, NBR1, NCKAP1, NCKAP1L, NCOA2, NCOA3, NCOR1, NDEL1, NDUFAF2, NDUFS4, NEGR1, NEK7, NET1, NEXN, NFATC1, NFATC4, NFIA, NFIB, NFIC, NFIL3, NFIX, NFU1, NFYB, NGF, NIBAN1, NIPBL, NIPSNAP3A, NIPSNAP3B, NKD1, NKIRAS2, NLGN1, NMD3, NME4, NME7, NNMT, NOMO3, NOTCH2, NOTCH3, NOX4, NPHP3, NPNT, NPR1, NPR2, NPR3, NPTN, NPY1R, NPY5R, NR1H2, NR2F2, NR3C1, NR4A1, NR4A2, NR4A3, NRBP1, NRIP2, NRM, NSA2, NSMCE1, NSMCE2, NSRP1, NT5C2, NT5DC1, NT5DC3, NT5E, NTAN1, NTF3, NTN1, NTN4, NTRK3, NUB1, NUCB1, NUDT4, NUMA1, NUMBL, NUP54, NUTF2, NXF1, NXNL2, NXPH3, NXT1, OAT, OCA2, ODC1, OGA, OGFOD1, OGN, OLFML1, OLFML2B, OMD, OPN1SW, OR51E1, OR51E2, OR5K2, OS9, OSBPL5, OSBPL9, OSER1, OSMR, OSR1, OST4, OSTM1, OVCH1, OXSR1, P2RX1, P4HA3, PABIR1, PACS1, PACSIN2, PAIP1, PALLD, PAM, PARD3B, PARL, PARM1, PARN, PARVA, PAWR, PAX3, PBRM1, PBXIP1, PCBP1, PCBP2, PCDH7, PCED1B, PCGF5, PCGF6, PCIF1, PCMTD1, PCNP, PCOLCE2, PCSK5, PCSK7, PCYOX1, PDAP1, PDCD10, PDCD6IP, PDCL3, PDE1A, PDE3A, PDE4C, PDE4D, PDE5A, PDGFA, PDGFC, PDGFD, PDGFRB, PDK1, PDLIM1, PDLIM2, PDLIM5, PDLIM7, PDZRN3, PDZRN4, PEAR1, PEF1, PELI2, PELO, PER1, PFKP, PFN1, PGF, PGM5, PGR, PHACTR1, PHC2, PHC3, PHETA2, PHF1, PHF10, PHF12, PHF13, PHF19, PHF20, PHF3, PHIP, PHLDB2, PIAS1, PIAS3, PIBF1, PICALM, PIGK, PIGT, PIK3C2A, PIK3CA, PIP4K2C, PIP4P2, PITPNB, PITRM1, PIWIL4, PJA2, PKD2, PKIG, PLA2R1, PLCD1, PLCE1, PLD5, PLEC, PLEKHA3, PLEKHG2, PLEKHG3, PLEKHH3, PLEKHO1, PLN, PLPBP, PLPP1, PLSCR4, PLXDC2, PLXNB1, PM20D2, PMEPA1, PMPCB, PNMA1, PNRC1, PNRC2, POFUT1, POFUT4, POGLUT3, POLD4, POLE4, POLK, POLR1E, POLR1F, POLR2C, POLR2K, POLR2M, POSTN, POT1, POU4F3, PPDPF, PPIC, PPIG, PPIL4, PPIP5K2, PPM1B, PPM1L, PPP1CB, PPP1R11, PPP1R12A, PPP1R12B, PPP1R12C, PPP1R14A, PPP1R18, PPP1R3B, PPP1R3C, PPP1R3G, PPP2R5A, PPP2R5C, PPP2R5E, PPP3CC, PPP4R1, PPP6C, PRDM11, PRDM16, PRDM5, PRDM6, PRELP, PRG4, PRICKLE2, PRIMPOL, PRKAA1, PRKAB2, PRKAG2, PRKAR2A, PRKD1, PRKG1, PRKRA, PRMT2, PRMT2IP, PRMT9, PROS1, PRPF6, PRR16, PRRX1, PRRX2, PRSS23, PRSS35, PRSS53, PRUNE2, PRXL2C, PSKH1, PSMB1, PSMB4, PSMC3, PSMF1, PSMG2, PTEN, PTGER3, PTGES3, PTGIR, PTGIS, PTK2, PTMA, PTMS, PTP4A3, PTPN11, PTPN12, PTPN14, PTPN21, PTPRG, PTPRK, PTTG1IP, PTTG2, PUM1, PUM2, PURA, PWP1, PXDC1, PXYLP1, PYGB, PYROXD1, QRFP, RAB11B, RAB11FIP2, RAB1A, RAB1B, RAB20, RAB21, RAB23, RAB27A, RAB2A, RAB31, RAB32, RAB33B, RAB34, RAB3GAP1, RAB3GAP2, RAB5B, RAB6A, RABAC1, RABGAP1, RAC1, RAF1, RALBP1, RALY, RAMP1, RANBP2, RAP1A, RAP1B, RARA, RASAL2, RASGRP2, RASL11A, RASL11B, RASL12, RASSF3, RASSF8, RASSF9, RBBP9, RBFOX2, RBL2, RBM27, RBM42, RBM43, RBM7, RBMS1, RBMS3, RBMXL1, RBPMS, RBPMS2, RBSN, RC3H2, RCAN2, RCL1, RDH14, RECQL, REEP1, REEP3, REEP5, RELA, REM1, RERE, RERG, RERGL, REXO2, RGS3, RGS5, RGS6, RGS7BP, RHBDD1, RHBDF1, RHOA, RHOB, RHOC, RHOQ, RHOT1, RICTOR, RILPL2, RIMKLB, RIPOR1, RLF, RMC1, RMP64, RNASE4, RND3, RNF11, RNF121, RNF14, RNF152, RNF169, RNF180, RNF185, RNF19A, RNF216, RNF217, RNF25, RNF26, RNF38, RNF7, RNGTT, RNH1, RO60, ROCK1, ROCK2, ROR1, RORB, RPA1, RPL15, RPL22, RPL36AL, RPL5, RPL7, RPLP1, RPRD2, RPS23, RPS25, RPS27L, RPS6KC1, RPTOR, RRAGA, RRAGC, RRAS, RRP8, RSBN1, RSBN1L, RSF1, RSL24D1, RSPO1, RSRC1, RSU1, RTF2, RUSC2, RWDD1, RWDD2B, RXYLT1, RYK, S100A4, S100A6, S1PR3, SACS, SAMD4B, SAMTOR, SAP30, SAP30L, SARM1, SARNP, SASH1, SATB1, SAV1, SBDS, SBSPON, SCAF8, SCAPER, SCARA3, SCARA5, SCARF2, SCMH1, SCRG1, SCUBE3, SCYL1, SCYL2, SDAD1, SDC2, SDC4, SDK1, SEC22C, SEC23A, SEC24B, SEC24D, SEC31A, SEC61G, SEC63, SEL1L, SELENOK, SELENOM, SENP6, SENP7, SEPTIN10, SEPTIN2, SEPTIN7, SERAC1, SERINC3, SERPINB8, SERPINE1, SERPING1, SERTAD2, SERTAD3, SESN3, SESTD1, SETBP1, SETD1B, SETD2, SETD7, SETMAR, SF3A1, SF3A3, SF3B2, SF3B4, SF3B6, SFRP2, SFXN3, SGCA, SGCB, SGCD, SGCE, SGIP1, SH3D19, SH3RF1, SH3RF3, SHOC2, SHOX2, SHPRH, SHROOM3, SIAH2, SIGMAR1, SIN3A, SIPA1L1, SIRT1, SIVA1, SIX5, SKI, SKIL, SKP1, SLAIN2, SLC12A4, SLC16A4, SLC20A2, SLC22A3, SLC24A3, SLC25A24, SLC25A32, SLC25A38, SLC26A6, SLC27A3, SLC29A1, SLC2A4RG, SLC38A1, SLC39A13, SLC39A14, SLC41A2, SLC44A2, SLC4A7, SLC66A3, SLC71A1, SLC7A2, SLC9D1, SLIT3, SLK, SLMAP, SLU7, SLX9, SMAD2, SMAD4, SMAD5, SMAD6, SMAD7, SMAD9, SMAP1, SMARCA2, SMARCC1, SMARCE1, SMCO3, SMIM12, SMIM14, SMIM19, SMNDC1, SMOC1, SMOC2, SMTN, SMURF1, SMYD4, SNAP23, SNAPC2, SNAPC3, SNCAIP, SNCG, SNRPA, SNW1, SNX15, SNX16, SNX18, SNX19, SNX2, SNX21, SNX33, SNX7, SNX9, SOBP, SOCS5, SOD3, SON, SORBS1, SORBS2, SORBS3, SORT1, SOS1, SOST, SOX13, SOX5, SOX6, SP100, SP2, SP3, SPARC, SPARCL1, SPART, SPATS2L, SPDYA, SPECC1, SPECC1L, SPEG, SPEN, SPIN1, SPINK13, SPIRE1, SPNS1, SPOP, SPOPL, SPRED3, SPRY4, SPRYD3, SPSB1, SQSTM1, SREK1IP1, SRF, SRP68, SRSF3, SS18, SSB, SSBP1, SSBP2, SSBP3, SSPN, ST13, ST6GAL2, ST6GALNAC6, ST7, STAC, STAC2, STAG1, STAM2, STARD4, STAT3, STAT6, STAU1, STIM1, STIMATE, STING1, STK24, STK3, STK38L, STK40, STRN3, STX2, STX7, STX8, STXBP4, STYX, SUGCT, SULF1, SUMF2, SUN1, SUN2, SUPT16H, SUPT3H, SUPT6H, SUSD2, SUSD5, SWAP70, SYDE1, SYF2, SYNCRIP, SYNJ2BP, SYNPO, SYNPO2, SYPL1, SYTL2, SZRD1, TAB2, TACC1, TAF2, TAF3, TAF5L, TAGLN, TANGO2, TANGO6, TANK, TAOK1, TASP1, TAX1BP1, TBC1D1, TBC1D2B, TBCA, TBX15, TBX18, TBX2, TBXA2R, TC2N, TCEA1, TCF12, TCF7L1, TCF7L2, TCP11L1, TDRD7, TEAD2, TEAD3, TENT4B, TENT5B, TEP1, TERF1, TES, TESK1, TGFB1, TGFB1I1, TGFB2, TGFB3, TGFBR1, TGFBR2, TGM2, TGOLN2, THBS2, THOC5, THOC7, THRB, THUMPD2, TIMM10B, TIMP2, TIMP3, TINAGL1, TINF2, TIPARP, TIPE3, TJP1, TLK2, TLN1, TM2D1, TM9SF3, TMA16, TMBIM1, TMCO4, TMED10, TMED2, TMED7, TMEM106C, TMEM109, TMEM117, TMEM131, TMEM131L, TMEM14C, TMEM18, TMEM181, TMEM200B, TMEM220, TMEM237, TMEM242, TMEM248, TMEM252, TMEM263, TMEM38B, TMEM43, TMEM50A, TMEM61, TMEM87A, TMEM8B, TMF1, TMOD1, TMTC1, TNC, TNFAIP8, TNFRSF11B, TNFSF12, TNKS2, TNRC18, TNS1, TNS2, TOB1, TOB2, TOM1L1, TOMM20, TOR1AIP1, TOX, TOX4, TP53I11, TPD52L2, TPH1, TPM2, TPM4, TPR, TRABD2B, TRAF1, TRAF5, TRAF6, TRDMT1, TRIM33, TRIM38, TRIM39, TRIM4, TRIM47, TRIP11, TRIP12, TRIP4, TRIP6, TRMT112, TRPC1, TRPC4, TRPV2, TSC22D1, TSPAN12, TSPAN2, TTBK2, TTC23, TTC27, TTC28, TTC32, TTC33, TTF1, TTLL11, TTLL7, TUBB6, TULP3, TUSC1, TWSG1, TXNDC15, TXNDC16, TYW3, UACA, UBA2, UBC, UBE2D2, UBE2E2, UBE2F, UBE2H, UBE2I, UBE2Q2, UBE2R2, UBE2V2, UBE2W, UBE3C, UBOX5, UBP1, UBR1, UBXN1, UEVLD, UFD1, UFL1, UFSP2, UGGT2, UGP2, UHRF2, UIMC1, UMAD1, UNC13B, UNC45A, UNC5C, UPF2, USP12, USP16, USP34, USP35, USP39, USP47, UTRN, UVRAG, VAMP3, VAMP4, VAPA, VASH1, VASN, VASP, VCAN, VCL, VEGFB, VEZF1, VGLL4, VIM, VIPAS39, VIPR2, VIRMA, VKORC1, VLDLR, VMA22, VPS11, VPS13A, VPS13B, VPS13D, VPS26A, VPS29, VPS35, VPS37A, VPS37C, VPS41, VPS45, VPS51, VPS72, VSTM4, WAC, WARS2, WASF2, WASHC2C, WASHC4, WASL, WBP11, WBP1L, WBP4, WDFY1, WDR1, WDR25, WDR70, WFDC1, WFS1, WIPF1, WIZ, WSB1, WTIP, WWC2, WWP2, WWTR1, XPA, XPC, XRCC5, XRCC6, XRN2, YAP1, YBX1, YME1L1, YPEL2, YPEL5, YWHAH, YWHAQ, YY1, YY1AP1, ZBTB10, ZBTB16, ZBTB2, ZBTB21, ZBTB22, ZBTB38, ZBTB4, ZBTB40, ZBTB47, ZBTB8A, ZC3H10, ZC3H13, ZC3H7A, ZCCHC14, ZCCHC2, ZCWPW2, ZEB1, ZEB2, ZFAND1, ZFAND3, ZFAND5, ZFC3H1, ZFHX3, ZFP28, ZFP36L1, ZFP36L2, ZFPL1, ZFR, ZFYVE1, ZFYVE21, ZHX2, ZHX3, ZKSCAN8, ZMPSTE24, ZMYM5, ZMYND11, ZNF10, ZNF136, ZNF143, ZNF148, ZNF16, ZNF174, ZNF25, ZNF277, ZNF280D, ZNF322, ZNF331, ZNF333, ZNF34, ZNF343, ZNF345, ZNF362, ZNF384, ZNF385D, ZNF395, ZNF407, ZNF410, ZNF442, ZNF512, ZNF532, ZNF592, ZNF615, ZNF618, ZNF620, ZNF627, ZNF639, ZNF649, ZNF654, ZNF699, ZNF70, ZNF703, ZNF704, ZNF71, ZNF766, ZNF774, ZNF784, ZNF791, ZNF891, ZNFX1, ZNG1B, ZNRF3, ZPLD1, ZRANB2, ZYX
Column: 41467_2020_20087_MOESM11_ESM.xlsx-Supplementary_Data_8B-FinucaneSEG_Artery_Tibial
Caption: S-LDSC. We determined that the non-coding annotations retained the bulk of the overall signals (**8**)  Supplementary Dataset 8

Paper: PMC7721881 (part 47 of 81)
